Source: Rummagene, which extracts columns of genes from supplementary tables. Genes are given as human symbols even where the study used another organism, and not in the table's order.

Genes (14): ATP6V1G2, MICA, SLC6A19, MICB, MYEOV, MYC, SLC6A3, TERT, CLPTM1L, DDX39B, NFKBIL1, SLC6A18, POU5F1B, MCCD1
Column: DataSheet2.xlsx-Table_S2-Unnamed_4
Caption: Click here for additional data file

Genes (11): CDK5, FBXO39, TMEM266, PDGFRL, RAD21, AGPS, GLRX5, WDFY1, KCNJ14, SMARCAL1, NAA16
Column: DataSheet2.xlsx-Table_S4-Unnamed_1
Caption: Click here for additional data file

Genes (8): NFKBIL1, POU5F1B, ATP6V1G2, MICB, MICA, CLPTM1L, DDX39B, TERT
Column: DataSheet2.xlsx-Table_S6-Unnamed_1
Caption: Click here for additional data file

Paper: PMC8733729
